Source: Rummagene, which extracts columns of genes from supplementary tables. Genes are given as human symbols even where the study used another organism, and not in the table's order.

Genes (202): NSMAF ATP5F1D RENBP ARHGEF3 IFITM2 ECH1 PAK2 CLDND1 FAM89B SLC35A4 ITGAX ZNF143 DEFA3 FBXO7 LILRA2 USP42 CHMP1B SLFN11 RPL27 DNM2 AKAP13 SLC35A1 HCFC1R1 SS18L2 ITGA5 CRLF3 F2R RUSC1 RANBP3 STX10 PTGS2 HMG20B CCDC59 MYLIP RBX1 H2AC6 SMU1 BCLAF1 ACSL1 DNAL4 COX4I1 APRT NFE2L2 SLC30A9 TSPAN5 SETDB2 EMD DEFA1 REEP5 PSTPIP1 BSCL2 PTPN12 CCDC90B RAP2C FYN MORF4L1 CUEDC2 PELI1 UBLCP1 MYC HSPB1 SENP7 ANKRD10 NABP1 YBX1 XAB2 CDIPT CSNK1D RNMT TRPV2 PEX16 SKAP2 EEF2 FYTTD1 GP9 FEM1C IFIH1 MON2 ASCC2 PRCP SERTAD1 RAB22A RHBDD2 CD37 MED25 YWHAG UBE4A DNAJB1 CSNK2B FAM8A1 NKTR H3-3B LFNG KATNB1 COX17 MOSPD3 SRGN CNOT8 FBL FBXO33 TRIM4 SNX10 PIK3AP1 TM2D1 NSMCE1 ZBED5 CARD11 CLIP1 CANX DCP2 TCTA GMPR SLC39A3 CNN2 LCN2 IL1B NISCH RFXANK DUSP1 POLR2C FLT3LG PIAS4 BASP1 EPSTI1 NDUFA8 DHX34 TMC6 CLPTM1 CTSD SF3A2 MYL4 EDF1 UBALD2 LYL1 MTMR6 APBB3 SSR1 JMJD1C DNAJC4 SSU72 SH2D3C PSME3 FCN1 RBM14 PACSIN2 RNF10 ICAM2 PPP1R2 TMED7 EHD1 TSPAN33 AK2 RPS10 VBP1 OGT SCYL2 TSPO MID1IP1 VRK3 YIPF3 CTNNA1 COPE PITPNM1 GPR137 RNASEL GALC DMTF1 APPBP2 SAMD9 SNU13 BANF1 SLC43A2 AHNAK PHF5A PPP1CC CUL4A PCMTD1 TRIM26 FOS SDF2L1 EXOSC1 FAU SIPA1L3 BTAF1 USP38 SNCA GYPC PARP10 OCIAD2 IL10 LILRA5 GMEB2 NT5C2 BLVRB PLAAT4 F13A1 FASN ZNF217 PPIL3 MSRB2 CHST7 USP8
Column: 41398_2023_2716_MOESM4_ESM.xlsx-Table_S8-Unnamed_1
Caption: biomarker genes. The output of glmnet and random forest models are found in Tables **S8**  Table S8

Paper: PMC10781725
